Paper: PMC9452960
Gene lists read by software from the paper's tables and supplementary files (Rummagene). Names were converted to human gene symbols, whatever the organism studied; row order is not kept.

Column: fphar-13-980449.nxml--Target
Caption: targets. The information on the top 10 chemical components and targets is shown in **Table 2**  The main chemical compositions and targets of CGGEPTGS2PTGS1NCOA2CALM1DPP4SCN5AARADRB2PIK3CGPRSS1
Genes (10): ADRB2, AR, CALM1, DPP4, NCOA2, PIK3CG, PRSS1, PTGS1, PTGS2, SCN5A

Column: Table4.XLSX-Table_S4-name
Caption: Click here for additional data file
Genes (839): ABCE1, ABL1, ACIN1, ACTA1, ACTB, ACTG1, ACTL6A, ACTN1, ACTN4, ACTR2, ADRB2, AGO2, AHCYL1, AHSA1, AIRE, AKT1, ALB, ALDOA, ALYREF, AMFR, ANLN, ANP32B, ANXA2, ANXA7, AP2B1, AP2M1, APC, APP, AR, ARF6, ARRB1, ARRB2, ATF2, ATM, ATP1A1, ATP5F1A, ATP5F1B, ATP5F1C, ATR, ATXN1, AURKA, AURKB, BAG2, BAG3, BAG6, BARD1, BCL2, BCR, BIRC2, BMI1, BRCA1, BTK, BTRC, C1QBP, CAD, CALR, CALU, CAND1, CANX, CAPZB, CARM1, CASP3, CASP7, CASP8, CAV1, CBL, CBX5, CCAR2, CCDC8, CCNA2, CCNB1, CCND1, CCT2, CCT3, CCT4, CCT5, CCT6A, CCT7, CCT8, CD81, CDC37, CDC42, CDC5L, CDC73, CDH1, CDK1, CDK2, CDK4, CDK5, CDK8, CDK9, CDKN1A, CDKN2A, CEBPA, CEBPB, CEP128, CEP250, CEP57, CEP76, CFL1, CHAF1A, CHD3, CHD4, CHEK1, CHEK2, CHUK, CLK1, CLTC, COMMD3-BMI1, COPS2, COPS5, COPS6, CREB1, CREBBP, CRK, CRKL, CRY2, CSE1L, CSNK1A1, CSNK1E, CSNK2A1, CSNK2A2, CSNK2A3, CSNK2B, CTBP1, CTNNB1, CTTN, CUL1, CUL2, CUL3, CUL4A, CUL4B, CUL5, CUL7, DAXX, DBN1, DCAF1, DCTN1, DCUN1D1, DDB1, DDX1, DDX17, DDX21, DDX24, DDX3X, DDX5, DHX15, DHX9, DNAJA1, DNM2, DNMT1, DNMT3L, DSP, DVL2, DYNC1H1, DYNLL1, E2F1, ECPAS, ECT2, EED, EEF1A1, EEF1D, EEF1G, EEF2, EFTUD2, EGFR, EHMT2, EIF2AK2, EIF3A, EIF3E, EIF4A3, EIF6, ELAVL1, ELOC, EMD, ENO1, EP300, EPAS1, EPB41, EPRS1, EPS15, ERBB2, ERBB3, ERG, ERLIN2, ESR1, ESR2, ESRRB, ETS1, EWSR1, EZH2, EZR, FAF2, FBF1, FBL, FBXO25, FBXO6, FBXW11, FBXW7, FHL2, FKBP5, FLNA, FLNB, FLOT1, FN1, FOS, FOXB1, FOXL1, FUS, FYN, G3BP1, GAB1, GADD45A, GAN, GAPDH, GNB2, GOLGA2, GRB2, GRK5, GSK3B, GSTK1, GTF2I, H1-1, H2AC20, H2AX, H2BC21, H2BC5, H3-3A, H3-3B, H3-4, H3C1, H3C10, H3C11, H3C12, H3C13, H3C14, H3C15, H3C2, H3C3, H3C4, H3C6, H3C7, H3C8, H4C1, H4C11, H4C12, H4C13, H4C14, H4C15, H4C16, H4C2, H4C3, H4C4, H4C5, H4C6, H4C8, H4C9, HCFC1, HDAC1, HDAC11, HDAC2, HDAC3, HDAC4, HDAC5, HDAC6, HDGF, HECW2, HERC2, HGS, HIF1A, HLA-B, HMGA1, HMGB1, HNRNPA0, HNRNPA1, HNRNPA2B1, HNRNPA3, HNRNPC, HNRNPD, HNRNPDL, HNRNPF, HNRNPH1, HNRNPH2, HNRNPK, HNRNPL, HNRNPM, HNRNPR, HNRNPU, HNRNPUL1, HSD17B10, HSF1, HSP90AA1, HSP90AB1, HSP90B1, HSPA1A, HSPA1B, HSPA1L, HSPA4, HSPA5, HSPA8, HSPA9, HSPB1, HSPD1, HSPH1, HTT, HUWE1, IARS1, ICAM1, IFI16, IGBP1, IGF1R, IGSF8, IKBKB, IKBKE, IKBKG, ILF2, ILF3, ILK, IMMT, IPO5, IQCB1, IQGAP1, IRAK1, IRS1, IRS4, ISG15, ITCH, ITGA4, ITGB1, JAK1, JAK2, JUN, JUP, KAT2A, KAT2B, KAT5, KDM1A, KHDRBS1, KIF11, KIT, KMT2A, KPNA1, KPNA2, KPNB1, KRT18, KRT40, LATS2, LCK, LDHA, LDHB, LGALS3, LGALS3BP, LGR4, LIMA1, LMNA, LNX1, LOC102724594, LRIF1, LRPPRC, LRRK2, LUC7L2, LYAR, LYN, MAGOH, MAP2K1, MAP3K1, MAP3K14, MAP3K3, MAP3K7, MAPK1, MAPK14, MAPK3, MAPK8, MAPK9, MAPT, MATR3, MAX, MCM2, MCM3, MCM4, MCM5, MCM6, MCM7, MDC1, MDM2, MED1, MED20, MED23, MED4, MEN1, MEPCE, MET, MLH1, MMS19, MRPL58, MSH2, MSN, MTA2, MTOR, MYBBP1A, MYC, MYH9, MYO18A, MYO19, MYO1C, NAP1L1, NCK1, NCOA1, NCOA2, NCOA3, NCOA6, NCOR1, NCOR2, NCSTN, NDRG1, NEDD4, NEDD4L, NEDD8, NF2, NFATC1, NFATC2, NFKB1, NFKB2, NFKBIA, NINL, NME1-NME2, NME2, NOC2L, NONO, NOP2, NOP56, NOS2, NOTCH1, NPM1, NR3C1, NTRK1, NUCLEOLIN, NUDC, NUDT21, OBSL1, OFD1, OGT, OTUB1, P4HB, PA2G4, PABPC1, PABPC4, PAK1, PAK2, PAN2, PARP1, PAXIP1, PCBP1, PCBP2, PCM1, PCNA, PDCD6IP, PDGFRB, PDIA3, PDLIM7, PELP1, PHB1, PHGDH, PIAS1, PIAS4, PIK3R1, PIK3R2, PIN1, PINX1, PKM, PLCG1, PLEC, PLK1, PML, POLR2A, POT1, POU5F1, POU5F1B, PPARG, PPIA, PPIB, PPM1G, PPP1CA, PPP1CB, PPP1CC, PPP2CA, PPP2CB, PPP2R1A, PRDX1, PRKAA1, PRKAB1, PRKACA, PRKCA, PRKCB, PRKCD, PRKCZ, PRKDC, PRKN, PRMT1, PRMT5, PRPF19, PRPF4, PRPF6, PRPF8, PSMA1, PSMA2, PSMA3, PSMA6, PSMA7, PSMC1, PSMC3, PSMC4, PSMC5, PSMC6, PSMD1, PSMD11, PSMD14, PSMD2, PSMD3, PSMD4, PSMD6, PSME3, PTBP1, PTEN, PTGES3, PTK2, PTMA, PTP4A3, PTPN1, PTPN11, PUF60, PXN, RAB5C, RAB7A, RAC1, RACK1, RAD23A, RAD23B, RAD50, RAE1, RAF1, RAN, RANBP2, RANBP9, RANGAP1, RARA, RASA1, RB1, RBBP4, RBBP7, RBM14-RBM4, RBM39, RBM4, RBMX, RBPJ, RBX1, RC3H1, RCC1, REL, RELA, RHOA, RIF1, RIPK1, RIPK3, RNF11, RNF2, RNPS1, RPA1, RPA2, RPA3, RPL10A, RPL10L, RPL11, RPL12, RPL13, RPL14, RPL15, RPL17, RPL18, RPL18A, RPL19, RPL21, RPL22, RPL23, RPL23A, RPL24, RPL26, RPL27, RPL27A, RPL3, RPL30, RPL31, RPL32, RPL35, RPL37A, RPL38, RPL4, RPL5, RPL6, RPL7, RPL7A, RPL8, RPL9, RPLP0, RPLP2, RPN1, RPS10, RPS13, RPS14, RPS15, RPS15A, RPS16, RPS17, RPS18, RPS19, RPS2, RPS20, RPS24, RPS25, RPS26, RPS27, RPS27A, RPS28, RPS3, RPS3A, RPS4X, RPS5, RPS6, RPS6KB2, RPS7, RPS8, RPS9, RPSA, RUVBL1, RUVBL2, RXRA, SAP18, SART1, SDCBP, SEC16A, SEC23A, SEM1, SENP3, SERBP1, SET, SETDB1, SF1, SF3A1, SF3A3, SF3B1, SF3B2, SF3B3, SFN, SFPQ, SH3KBP1, SHC1, SIAH1, SIN3A, SIRT1, SIRT7, SKI, SKP1, SKP2, SLC25A3, SLC25A5, SMAD1, SMAD2, SMAD3, SMAD4, SMAD9, SMARCA2, SMARCA4, SMARCA5, SMARCAD1, SMARCB1, SMARCC1, SMARCC2, SMARCD1, SMARCE1, SMC1A, SMC3, SMN1, SMN2, SMURF1, SMURF2, SNCA, SNRNP200, SNRNP70, SNRPA1, SNRPB, SNRPD1, SNRPD2, SNRPD3, SNU13, SNW1, SOD1, SP1, SPTAN1, SPTBN1, SQSTM1, SRC, SRPK1, SRPK2, SRPRB, SRRM1, SRRM2, SRSF1, SRSF2, SRSF3, SRSF5, SRSF7, SSB, SSRP1, SSX2IP, STAT1, STAT3, STAU1, STIP1, STK11, STUB1, SUMO1, SUMO2, SUPT16H, SUV39H1, SUZ12, SYK, SYNCRIP, SYNPO, TAB1, TAB2, TADA2A, TAF1, TAF9, TARDBP, TBK1, TBP, TCF3, TCF4, TCP1, TCTN2, TCTN3, TERF1, TERF2, TGFBR1, TGM2, THRAP3, TIMM50, TK1, TKT, TLE1, TLN1, TMEM17, TMEM216, TNFRSF1A, TNFRSF1B, TOP1, TOP2A, TP53, TP53BP1, TP53BP2, TP63, TP73, TPM3, TPR, TPTEP2-CSNK1E, TRA2A, TRAF1, TRAF2, TRAF6, TRIM24, TRIM27, TRIM28, TRIM29, TSC22D1, TSG101, TUBA1A, TUBA1B, TUBA1C, TUBA4A, TUBB, TUBB2A, TUBB3, TUBB4A, TUBB4B, TUBG1, TUBGCP3, TUFM, TXN, U2AF1, U2AF2, UBA1, UBASH3B, UBB, UBC, UBE2D1, UBE2D2, UBE2I, UBE2L3, UBE2N, UBE3A, UBL4A, UBQLN1, UBQLN4, UBR5, UBXN1, UHRF1, UPF1, UQCRC2, USP11, USP7, USP9X, UTP14A, VAPA, VCAM1, VCL, VCP, VDR, VHL, VIM, WDR5, WDR77, WWOX, XIAP, XPO1, XRCC3, XRCC5, XRCC6, YAP1, YBX1, YBX3, YWHAB, YWHAE, YWHAG, YWHAH, YWHAQ, YWHAZ, YY1, ZBTB16, ZYX
